Paper: PMC12386054
Gene lists read by software from the paper's tables and supplementary files (Rummagene). Names were converted to human gene symbols, whatever the organism studied; row order is not kept.

Column: genes-16-00871.nxml-Table_1-Gene
Genes (5): LRP6 SLCO2A1 SFRP4 LRP5 CREB3L1
